Paper: PMC6761254
Gene lists read by software from the paper's tables and supplementary files (Rummagene). Names were converted to human gene symbols, whatever the organism studied; row order is not kept.

Column: fcell-07-00182.nxml--Gene
Caption: drug-acquired chemoresistance (Izutsu et al., 2008; Balch et al., 2010; Lee et al., 2010; **Table 8**)  Epigenetic biomarkers for ovarian cancer predictionMethylation of >1 of BRCA1, GSTP1, and MGMTRASSF1A, CABIN1ASS1HSulf1SFRP5hMLH1ESR2MCJTUBB3MSX1TBX2MAL
Genes (14): RASSF1, MGMT, PTEN, HIC1, TERT, ING1, ITGA8, OPCML, GPR150, APC, CASP8, BRCA1, DAPK1, MLH1

Column: fcell-07-00182.nxml--Epigenetic_marker
Genes (9): TUBB3, MLH1, MAL, MSX1, ASS1, DNAJC15, ESR2, TBX2, SFRP5
